Paper: PMC5084836
Source: Rummagene, which extracts columns of genes from supplementary tables. Genes are given as human symbols even where the study used another organism, and not in the table's order.

Column: v1.xml-Table_2-Gene
Genes (5): NQO1, GSTT1, CYP1A1, CYP2E1, GSTM1
